Paper: PMC13816444
Gene lists read by software from the paper's tables and supplementary files (Rummagene). Names were converted to human gene symbols, whatever the organism studied; row order is not kept.

Column: NIHMS2219871-supplement-5.xlsx-Module_Markers-Unnamed_1
Genes (200): ACIN1, ADAM28, ADGRG1, ALOX5AP, ANKRD11, APOC2, APOE, ARL6IP5, ATP6AP2, ATP6V0B, ATP6V0E1, ATRAID, ATRX, B2M, BAZ2B, BCAP31, BDP1, BLTP1, BOD1L1, BPTF, C1QA, C1QB, C1QC, C3, C3AR1, CACNA1A, CCDC88A, CCDC88B, CCL2, CD14, CD37, CD53, CD63, CD68, CD74, CD99, CELF1, CELF2, CEP170, CEP350, CFD, CH25H, CHD7, CHD9, CNTRL, COMT, CPEB4, CPVL, CREG1, CTSC, CTSH, CTSL, CTSS, CX3CR1, CYBA, DAD1, DENND3, DHRS7, DIAPH2, DNASE2, DST, EPB41L2, FCGR1A, FCGR3A, FCGRT, FGD2, FOLR2, FPR1, FRMD4A, GOLGA4, GOLGB1, GON4L, GPR34, GRN, HAMP, HLA-A, HLA-B, HLA-C, HLA-DMA, HLA-DMB, HLA-DPA1, HLA-DQA1, HLA-DQA2, HLA-DQB1, HLA-DRA, HLA-DRB1, HP1BP3, IFNGR1, IGSF6, IL17RA, INPP5D, ITGB2, ITM2B, ITM2C, ITPR2, KDM2A, KMT2C, LAPTM4A, LGMN, LPAR6, LTC4S, LUC7L3, LY86, LY96, MAF, MBNL1, MCF2L, MDM4, MED13L, MEF2A, MGST2, MLLT6, MLXIP, MLXIPL, MS4A4A, MYCBP2, MYDGF, NAV3, NIPBL, NKTR, NPC2, NPIPB5, NUFIP2, OLFML3, OTULINL, PALD1, PARP14, PCM1, PDIA3, PDIA6, PILRA, PLCB2, PLD4, PLTP, PNISR, POU2F2, PPT1, PRDX4, PREX1, PRP4K, PRRC2B, PRRC2C, PSAP, RBM25, RESF1, RHBDF2, RNASE2, RNASE6, RNASET2, RNF213, RNPC3, RPN2, RUNX1, RYR1, SELENOF, SERPINA1, SERPINF1, SETD2, SETX, SLC1A3, SLC25A37, SMG1, SNRNP70, SON, SORL1, SPATA13, SPCS1, SPCS2, SPECC1, SPEN, SRGAP2, SRRM2, SSH2, SSR4, STAB1, TAF1D, TLN2, TLR6, TMBIM4, TMED2, TMEM147, TMEM176A, TMEM176B, TMEM59, TNRC18, TNRC6B, TREM2, TRPM2, TUT4, USP34, VPS13C, VSIG4, VSIR, XAF1, ZFC3H1, ZFHX3, ZMAT1, ZNF292, ZNF638, ZRANB2

Column: NIHMS2219871-supplement-11.xlsx-A_Human_MitoCarta3_0-Unnamed_2
Genes (1133): AADAT, AARS2, AASS, ABAT, ABCA9, ABCB10, ABCB6, ABCB7, ABCB8, ABCD1, ABCD2, ABCD3, ABHD10, ABHD11, ACAA1, ACAA2, ACACA, ACACB, ACAD10, ACAD11, ACAD8, ACAD9, ACADL, ACADM, ACADS, ACADSB, ACADVL, ACAT1, ACCS, ACLY, ACO2, ACOD1, ACOT11, ACOT13, ACOT2, ACOT7, ACOT9, ACP6, ACSF2, ACSF3, ACSL1, ACSL6, ACSM1, ACSM2A, ACSM2B, ACSM3, ACSM4, ACSM5, ACSS1, ACSS3, ADCK1, ADCK2, ADCK5, ADCY10, ADHFE1, AFG1L, AFG3L2, AGK, AGMAT, AGPAT4, AGPAT5, AGXT, AGXT2, AHCYL1, AIFM1, AIFM2, AIFM3, AK2, AK3, AK4, AKAP1, AKAP10, AKR1B10, AKR7A2, ALAS1, ALAS2, ALDH18A1, ALDH1B1, ALDH1L1, ALDH1L2, ALDH2, ALDH3A2, ALDH4A1, ALDH5A1, ALDH6A1, ALDH7A1, ALDH9A1, ALKBH1, ALKBH7, AMACR, AMT, ANGEL2, ANTKMT, APEX1, APOO, APOOL, ARF5, ARG2, ARL2, ARMC10, ARMCX1, ARMCX2, ARMCX3, ARMCX6, ASPNAT, ATAD1, ATAD3A, ATAD3B, ATP23, ATP5F1A, ATP5F1B, ATP5F1C, ATP5F1D, ATP5F1E, ATP5IF1, ATP5MC1, ATP5MC2, ATP5MC3, ATP5ME, ATP5MF, ATP5MF-PTCD1, ATP5MG, ATP5MJ, ATP5MK, ATP5PB, ATP5PD, ATP5PF, ATP5PO, ATPAF1, ATPAF2, ATPSCKMT, AUH, AURKAIP1, BAD, BAK1, BAX, BBC3, BCAT2, BCKDHA, BCKDHB, BCKDK, BCL2, BCL2A1, BCL2L1, BCL2L10, BCL2L11, BCL2L13, BCL2L2, BCO2, BCS1L, BDH1, BID, BIK, BLOC1S1, BNIP3, BNIP3L, BOK, BOLA1, BOLA3, BPHL, C15orf61, C1QBP, C2orf69, C5orf63, C6orf136, C8orf82, CA5A, CA5B, CARS2, CASP3, CASP8, CASP9, CAT, CBR3, CBR4, CCDC127, CCDC51, CCDC90B, CDK5RAP1, CEP89, CHCHD1, CHCHD10, CHCHD2, CHCHD3, CHCHD4, CHCHD5, CHCHD6, CHCHD7, CHDH, CHPT1, CISD1, CISD3, CKMT1A, CKMT1B, CKMT2, CLPB, CLPP, CLPX, CLYBL, CMC1, CMC2, CMC4, CMPK2, COA1, COA3, COA4, COA5, COA6, COA7, COA8, COASY, COMT, COMTD1, COQ10A, COQ10B, COQ2, COQ3, COQ4, COQ5, COQ6, COQ7, COQ8A, COQ8B, COQ9, COX10, COX11, COX14, COX15, COX16, COX17, COX18, COX19, COX20, COX4I1, COX4I2, COX5A, COX5B, COX6A1, COX6A2, COX6B1, COX6B2, COX6C, COX7A1, COX7A2, COX7A2L, COX7B, COX7B2, COX7C, COX8A, COX8C, COXFA4, COXFA4L3, CPOX, CPS1, CPT1A, CPT1B, CPT1C, CPT2, CRAT, CRLS1, CROT, CRY1, CRYZ, CS, CSKMT, CYB5B, CYB5R3, CYC1, CYCS, CYP11A1, CYP11B1, CYP11B2, CYP24A1, CYP27A1, CYP27B1, D2HGDH, DAP3, DARS2, DBI, DBT, DCAKD, DCXR, DDX28, DECR1, DELE1, DGLUCY, DGUOK, DHODH, DHRS1, DHRS2, DHRS4, DHRS7B, DHTKD1, DHX30, DIABLO, DLAT, DLD, DLST, DMAC1, DMAC2, DMAC2L, DMGDH, DMPK, DNA2, DNAJA3, DNAJC11, DNAJC15, DNAJC19, DNAJC28, DNAJC30, DNAJC4, DNLZ, DNM1L, DTYMK, DUS2, DUT, EARS2, ECH1, ECHDC1, ECHDC2, ECHDC3, ECHS1, ECI1, ECI2, ECSIT, EFHD1, EHHADH, ELAC2, ENDOG, EPHX2, ERAL1, ETFA, ETFB, ETFBKMT, ETFDH, ETFRF1, ETHE1, EXD2, EXOG, FABP1, FAHD1, FAHD2A, FAM162A, FAM185A, FARS2, FASN, FASTK, FASTKD1, FASTKD2, FASTKD3, FASTKD4, FASTKD5, FBXL4, FDPS, FDX1, FDX2, FDXR, FECH, FH, FHIT, FIS1, FKBP10, FKBP8, FLAD1, FMC1, FOXRED1, FPGS, FTH1, FTMT, FUNDC1, FUNDC2, FXN, GADD45GIP1, GARS1, GATB, GATC, GATD3, GATM, GCAT, GCDH, GCSH, GDAP1, GFER, GFM1, GFM2, GHITM, GLDC, GLOD4, GLRX2, GLRX5, GLS, GLS2, GLUD1, GLUD2, GLYAT, GLYCTK, GOLPH3, GOT2, GPAM, GPAT2, GPD2, GPT2, GPX1, GPX4, GRHPR, GRPEL1, GRPEL2, GRSF1, GSR, GSTK1, GSTZ1, GTPBP10, GTPBP3, GTPBP6, GUF1, GUK1, HADH, HADHA, HADHB, HAGH, HAO2, HARS2, HCCS, HDHD3, HDHD5, HEBP1, HEMK1, HIBADH, HIBCH, HIGD1A, HIGD2A, HINT1, HINT2, HINT3, HMGCL, HMGCS2, HOGA1, HPDL, HSCB, HSD17B10, HSD17B4, HSD17B8, HSDL1, HSDL2, HSPA9, HSPD1, HSPE1, HTATIP2, HTD2, HTRA2, IARS2, IBA57, IDE, IDH2, IDH3A, IDH3B, IDH3G, IDI1, IFI27, IMMP1L, IMMP2L, IMMT, ISCA1, ISCA2, ISCU, ISOC2, IVD, KARS1, KGD4, KMO, KYAT3, L2HGDH, LACTB, LACTB2, LAP3, LARS2, LDHAL6B, LDHB, LDHD, LETM1, LETM2, LETMD1, LIAS, LIG3, LIPT1, LIPT2, LONP1, LRPPRC, LYPLA1, LYPLAL1, LYRM1, LYRM2, LYRM4, LYRM7, LYRM9, MACROD1, MAIP1, MALSU1, MAOA, MAOB, MARCHF5, MARS2, MAVS, MCAT, MCCC1, MCCC2, MCCD1, MCEE, MCL1, MCRIP2, MCU, MCUB, MCUR1, MDH2, ME2, ME3, MECR, METAP1D, METTL15, METTL17, METTL4, METTL5, METTL8, MFF, MFN1, MFN2, MGARP, MGME1, MGST1, MGST3, MICOS10, MICOS13, MICU1, MICU2, MICU3, MIEF1, MIEF2, MIGA1, MIGA2, MIMS1, MIMS2, MIPEP, MISO1, MIX23, MLYCD, MMAA, MMAB, MMADHC, MMUT, MOCS1, MPC1, MPC1L, MPC2, MPST, MPV17, MPV17L, MPV17L2, MRM1, MRM2, MRM3, MRPL1, MRPL10, MRPL11, MRPL12, MRPL13, MRPL14, MRPL15, MRPL16, MRPL17, MRPL18, MRPL19, MRPL2, MRPL20, MRPL21, MRPL22, MRPL23, MRPL24, MRPL27, MRPL28, MRPL3, MRPL30, MRPL32, MRPL33, MRPL34, MRPL35, MRPL36, MRPL37, MRPL38, MRPL39, MRPL4, MRPL40, MRPL41, MRPL42, MRPL43, MRPL44, MRPL45, MRPL46, MRPL47, MRPL48, MRPL49, MRPL50, MRPL51, MRPL52, MRPL53, MRPL54, MRPL55, MRPL57, MRPL58, MRPL9, MRPS10, MRPS11, MRPS12, MRPS14, MRPS15, MRPS16, MRPS17, MRPS18A, MRPS18B, MRPS18C, MRPS2, MRPS21, MRPS22, MRPS23, MRPS24, MRPS25, MRPS26, MRPS27, MRPS28, MRPS30, MRPS31, MRPS33, MRPS34, MRPS35, MRPS5, MRPS6, MRPS7, MRPS9, MRRF, MRS2, MSRA, MSRB2, MSRB3, MT-ATP6, MT-ATP8, MT-CO1, MT-CO2, MT-CO3, MT-CYB, MT-ND1, MT-ND2, MT-ND3, MT-ND4, MT-ND4L, MT-ND5, MT-ND6, MTARC1, MTARC2, MTCH1, MTCH2, MTERF1, MTERF2, MTERF3, MTERF4, MTFMT, MTFP1, MTFR1, MTFR1L, MTFR2, MTG1, MTG2, MTHFD1L, MTHFD2, MTHFD2L, MTHFS, MTIF2, MTIF3, MTO1, MTPAP, MTRES1, MTRF1, MTRF1L, MTRFR, MTX1, MTX2, MTX3, MUL1, MUTYH, MYG1, MYO19, NADK2, NAGS, NARS2, NAXD, NAXE, NBR1, NDUFA1, NDUFA10, NDUFA11, NDUFA12, NDUFA13, NDUFA2, NDUFA3, NDUFA5, NDUFA6, NDUFA7, NDUFA8, NDUFA9, NDUFAB1, NDUFAF1, NDUFAF2, NDUFAF3, NDUFAF4, NDUFAF5, NDUFAF6, NDUFAF7, NDUFAF8, NDUFB1, NDUFB10, NDUFB11, NDUFB2, NDUFB3, NDUFB4, NDUFB5, NDUFB6, NDUFB7, NDUFB8, NDUFB9, NDUFC1, NDUFC2, NDUFS1, NDUFS2, NDUFS3, NDUFS4, NDUFS5, NDUFS6, NDUFS7, NDUFS8, NDUFV1, NDUFV2, NDUFV3, NEU4, NFS1, NFU1, NGRN, NIF3L1, NIPSNAP1, NIPSNAP2, NIPSNAP3A, NIPSNAP3B, NIT1, NIT2, NLN, NLRX1, NME3, NME4, NME6, NMNAT3, NNT, NOA1, NOCT, NRDC, NSUN2, NSUN3, NSUN4, NT5DC2, NT5DC3, NT5M, NTHL1, NUBPL, NUDT13, NUDT19, NUDT2, NUDT5, NUDT6, NUDT8, NUDT9, OAT, OCIAD1, OCIAD2, OGDH, OGDHL, OGG1, OMA1, OPA1, OPA3, OSBPL1A, OSGEPL1, OTC, OXA1L, OXCT1, OXCT2, OXLD1, OXNAD1, OXR1, OXSM, PABPC5, PAICS, PAM16, PANK2, PARK7, PARL, PARS2, PC, PCBD2, PCCA, PCCB, PCK2, PDE12, PDE2A, PDF, PDHA1, PDHA2, PDHB, PDHX, PDK1, PDK2, PDK3, PDK4, PDP1, PDP2, PDPR, PDSS1, PDSS2, PET100, PET117, PEX11B, PGAM5, PGS1, PHB1, PHB2, PHYH, PICK1, PIF1, PIGBOS1, PINK1, PISD, PITRM1, PLD6, PLGRKT, PLPBP, PLSCR3, PMAIP1, PMPCA, PMPCB, PNKD, PNPLA8, PNPO, PNPT1, POLB, POLDIP2, POLG, POLG2, POLQ, POLRMT, PPA2, PPIF, PPM1K, PPOX, PPTC7, PRDX2, PRDX3, PRDX4, PRDX5, PRDX6, PRELID1, PRELID2, PRELID3A, PRELID3B, PREPL, PRIMPOL, PRKACA, PRKN, PRODH, PRODH2, PRORP, PRSS35, PRXL2A, PTCD1, PTCD2, PTCD3, PTGES2, PTGR3, PTPMT1, PTRH1, PTRH2, PUS1, PUSL1, PXMP2, PXMP4, PYCR1, PYCR2, PYURF, QDPR, QRSL1, QTRT1, RAB24, RAB5IF, RARS2, RBFA, RCC1L, RDH13, RDH14, RECQL4, REXO2, RFK, RHOT1, RHOT2, RIDA, RMDN1, RMDN3, RMND1, RNASEH1, ROMO1, RPIA, RPUSD3, RPUSD4, RSAD1, RTL10, RTN4IP1, SAMM50, SARDH, SARS2, SCO1, SCO2, SCP2, SDHA, SDHAF1, SDHAF2, SDHAF3, SDHAF4, SDHB, SDHC, SDHD, SDR39U1, SDSL, SELENOO, SEPTIN4, SERAC1, SERHL2, SETD9, SFXN1, SFXN2, SFXN3, SFXN4, SFXN5, SHMT2, SIRT3, SIRT4, SIRT5, SLC25A1, SLC25A10, SLC25A11, SLC25A12, SLC25A13, SLC25A14, SLC25A15, SLC25A16, SLC25A18, SLC25A19, SLC25A20, SLC25A21, SLC25A22, SLC25A23, SLC25A24, SLC25A25, SLC25A26, SLC25A27, SLC25A28, SLC25A29, SLC25A3, SLC25A30, SLC25A31, SLC25A32, SLC25A33, SLC25A34, SLC25A35, SLC25A36, SLC25A37, SLC25A38, SLC25A39, SLC25A4, SLC25A40, SLC25A41, SLC25A42, SLC25A43, SLC25A44, SLC25A45, SLC25A46, SLC25A47, SLC25A48, SLC25A5, SLC25A51, SLC25A52, SLC25A53, SLC25A6, SLC30A9, SLC8B1, SLIRP, SMDT1, SMIM20, SMIM8, SNAP29, SND1, SOD1, SOD2, SPATA19, SPATA20, SPG7, SPHK2, SPHKAP, SPIRE1, SPR, SPRYD4, SPTLC2, SQOR, SSBP1, STAR, STARD7, STOM, STOML2, STX17, STYXL1, SUCLA2, SUCLG1, SUCLG2, SUGCT, SUOX, SUPV3L1, SURF1, SYNJ2BP, TACO1, TAMM41, TARS2, TCAIM, TDRKH, TEFM, TFAM, TFB1M, TFB2M, THEM4, THEM5, THG1L, THNSL1, TIMCC, TIMM10, TIMM10B, TIMM13, TIMM17A, TIMM17B, TIMM21, TIMM22, TIMM23, TIMM29, TIMM44, TIMM50, TIMM8A, TIMM8B, TIMM9, TIMMDC1, TK2, TMEM11, TMEM126A, TMEM126B, TMEM143, TMEM14C, TMEM177, TMEM186, TMEM205, TMEM65, TMEM70, TMLHE, TOMM20, TOMM20L, TOMM22, TOMM34, TOMM40, TOMM40L, TOMM5, TOMM6, TOMM7, TOMM70, TOP1MT, TOP3A, TRAP1, TRIAP1, TRIT1, TRMT1, TRMT10C, TRMT2B, TRMT5, TRMT61B, TRMU, TRNT1, TRUB2, TSFM, TSPO, TST, TSTD1, TTC19, TUFM, TWNK, TXN2, TXNRD1, TXNRD2, UCP1, UCP2, UCP3, UNG, UQCC1, UQCC2, UQCC3, UQCC4, UQCR10, UQCR11, UQCRB, UQCRC1, UQCRC2, UQCRFS1, UQCRH, UQCRQ, USP30, VARS2, VDAC1, VDAC2, VDAC3, VPS13D, VWA8, WARS2, XPNPEP3, YARS2, YBEY, YME1L1, YRDC

Column: NIHMS2219871-supplement-11.xlsx-A_Human_MitoCarta3_0-Unnamed_14
Genes (1062): AADAT, AARS2, AASS, ABAT, ABCA9, ABCB10, ABCB6, ABCB7, ABCB8, ABCD1, ABCD2, ABCD3, ABHD10, ABHD11, ACAA1, ACAA2, ACACB, ACAD10, ACAD11, ACAD8, ACAD9, ACADL, ACADM, ACADS, ACADSB, ACADVL, ACAT1, ACCS, ACLY, ACO2, ACOD1, ACOT11, ACOT13, ACOT2, ACOT7, ACOT9, ACP6, ACSF2, ACSF3, ACSL1, ACSL6, ACSM1, ACSM2A, ACSM2B, ACSM3, ACSM4, ACSM5, ACSS1, ACSS3, ADCK1, ADCK2, ADCY10, ADHFE1, AFG1L, AFG3L2, AGMAT, AGPAT4, AGXT, AGXT2, AHCYL1, AIFM1, AIFM2, AIFM3, AK2, AK3, AK4, AKAP1, AKAP10, AKR1B10, AKR7A2, ALAS1, ALAS2, ALDH18A1, ALDH1B1, ALDH1L1, ALDH1L2, ALDH2, ALDH3A2, ALDH4A1, ALDH5A1, ALDH6A1, ALDH7A1, ALDH9A1, ALKBH1, ALKBH7, AMACR, AMT, ANGEL2, ANTKMT, APEX1, APOO, APOOL, ARF5, ARG2, ARL2, ARMCX1, ARMCX2, ARMCX3, ARMCX6, ASPNAT, ATAD3A, ATAD3B, ATP5F1A, ATP5F1B, ATP5F1C, ATP5F1D, ATP5F1E, ATP5MC1, ATP5MC2, ATP5MC3, ATP5ME, ATP5MF, ATP5MF-PTCD1, ATP5MG, ATP5MJ, ATP5MK, ATP5PB, ATP5PD, ATP5PF, ATP5PO, ATPAF1, ATPAF2, ATPSCKMT, AUH, AURKAIP1, BAD, BAK1, BAX, BBC3, BCAT2, BCKDHA, BCKDHB, BCKDK, BCL2, BCL2A1, BCL2L1, BCL2L10, BCL2L11, BCL2L13, BCL2L2, BCO2, BCS1L, BID, BIK, BLOC1S1, BNIP3, BNIP3L, BOK, BOLA1, BOLA3, BPHL, C15orf61, C1QBP, C2orf69, C5orf63, C8orf82, CA5A, CA5B, CARS2, CASP3, CASP8, CASP9, CAT, CBR3, CBR4, CCDC127, CCDC51, CCDC90B, CDK5RAP1, CEP89, CHCHD1, CHCHD2, CHCHD3, CHCHD4, CHCHD5, CHCHD6, CHCHD7, CHDH, CHPT1, CISD1, CKMT1A, CKMT1B, CKMT2, CLPB, CLPP, CLPX, CLYBL, CMC1, CMC2, CMC4, CMPK2, COA1, COA3, COA4, COA5, COA6, COA7, COA8, COASY, COMT, COMTD1, COQ10A, COQ10B, COQ2, COQ3, COQ4, COQ5, COQ6, COQ7, COQ8A, COQ8B, COQ9, COX10, COX11, COX14, COX15, COX16, COX17, COX18, COX19, COX20, COX4I1, COX4I2, COX5A, COX5B, COX6A1, COX6A2, COX6B1, COX6B2, COX6C, COX7A1, COX7A2, COX7A2L, COX7B, COX7B2, COX7C, COX8A, COXFA4, COXFA4L3, CPOX, CPS1, CPT1A, CPT1B, CPT1C, CPT2, CRAT, CRLS1, CROT, CRY1, CRYZ, CS, CSKMT, CYB5B, CYB5R3, CYC1, CYCS, CYP11B1, CYP11B2, CYP24A1, CYP27A1, CYP27B1, D2HGDH, DAP3, DARS2, DBI, DBT, DCAKD, DCXR, DDX28, DECR1, DELE1, DGLUCY, DGUOK, DHODH, DHRS2, DHRS7B, DHTKD1, DHX30, DIABLO, DLAT, DLD, DLST, DMAC1, DMAC2, DMAC2L, DMGDH, DMPK, DNA2, DNAJC11, DNAJC15, DNAJC19, DNAJC30, DNAJC4, DNLZ, DNM1L, DTYMK, DUS2, DUT, EARS2, ECHDC1, ECHDC2, ECHDC3, ECHS1, ECI1, ECI2, ECSIT, EFHD1, EHHADH, ELAC2, ENDOG, EPHX2, ERAL1, ETFA, ETFB, ETFBKMT, ETFDH, ETFRF1, ETHE1, EXD2, EXOG, FABP1, FAHD1, FAHD2A, FAM162A, FAM185A, FARS2, FASN, FASTK, FASTKD1, FASTKD2, FASTKD3, FASTKD4, FASTKD5, FBXL4, FDPS, FDX1, FDX2, FDXR, FECH, FH, FHIT, FIS1, FKBP10, FKBP8, FLAD1, FMC1, FOXRED1, FPGS, FTH1, FTMT, FUNDC1, FUNDC2, FXN, GADD45GIP1, GARS1, GATB, GATC, GATD3, GATM, GCAT, GCDH, GCSH, GDAP1, GFER, GFM1, GFM2, GHITM, GLDC, GLOD4, GLRX2, GLRX5, GLS, GLS2, GLUD1, GLYAT, GLYCTK, GOLPH3, GOT2, GPAM, GPAT2, GPD2, GPT2, GPX1, GPX4, GRHPR, GRPEL1, GRPEL2, GRSF1, GSR, GSTK1, GSTZ1, GTPBP10, GTPBP3, GTPBP6, GUF1, GUK1, HADH, HADHA, HADHB, HAGH, HAO2, HARS2, HCCS, HDHD3, HDHD5, HEBP1, HEMK1, HIBADH, HIBCH, HIGD1A, HIGD2A, HINT1, HINT2, HINT3, HMGCL, HMGCS2, HOGA1, HPDL, HSCB, HSD17B10, HSD17B4, HSDL1, HSDL2, HSPA9, HSPD1, HSPE1, HTATIP2, HTD2, HTRA2, IARS2, IBA57, IDE, IDH2, IDH3A, IDH3B, IDH3G, IDI1, IMMP1L, IMMP2L, IMMT, ISCA1, ISCA2, ISCU, ISOC2, IVD, KARS1, KMO, KYAT3, L2HGDH, LACTB, LACTB2, LAP3, LARS2, LDHAL6B, LDHB, LDHD, LETM1, LETM2, LETMD1, LIAS, LIG3, LIPT1, LIPT2, LONP1, LRPPRC, LYPLA1, LYPLAL1, LYRM1, LYRM2, LYRM4, LYRM7, LYRM9, MACROD1, MAIP1, MALSU1, MAOA, MAOB, MARCHF5, MARS2, MAVS, MCAT, MCCC1, MCEE, MCL1, MCRIP2, MCU, MCUB, MCUR1, MDH2, ME2, ME3, MECR, METAP1D, METTL15, METTL17, METTL4, METTL5, METTL8, MFF, MFN1, MFN2, MGARP, MGME1, MGST1, MGST3, MICOS10, MICOS13, MICU1, MICU2, MICU3, MIEF1, MIGA1, MIGA2, MIMS1, MIMS2, MIPEP, MISO1, MIX23, MLYCD, MMAA, MMAB, MMADHC, MMUT, MOCS1, MPC1, MPC1L, MPC2, MPST, MPV17, MPV17L2, MRM2, MRM3, MRPL1, MRPL10, MRPL11, MRPL12, MRPL13, MRPL14, MRPL15, MRPL16, MRPL17, MRPL18, MRPL19, MRPL2, MRPL20, MRPL21, MRPL22, MRPL24, MRPL27, MRPL28, MRPL3, MRPL30, MRPL32, MRPL33, MRPL34, MRPL35, MRPL36, MRPL37, MRPL38, MRPL39, MRPL4, MRPL40, MRPL41, MRPL42, MRPL43, MRPL44, MRPL46, MRPL47, MRPL48, MRPL49, MRPL50, MRPL51, MRPL52, MRPL53, MRPL54, MRPL55, MRPL57, MRPL58, MRPL9, MRPS10, MRPS11, MRPS14, MRPS15, MRPS16, MRPS17, MRPS18A, MRPS18C, MRPS2, MRPS21, MRPS22, MRPS23, MRPS24, MRPS25, MRPS26, MRPS27, MRPS28, MRPS30, MRPS31, MRPS33, MRPS34, MRPS35, MRPS5, MRPS6, MRPS7, MRPS9, MRRF, MRS2, MSRB2, MSRB3, MTARC1, MTARC2, MTCH1, MTERF1, MTERF2, MTERF3, MTERF4, MTFMT, MTFP1, MTFR1, MTFR1L, MTFR2, MTG1, MTG2, MTHFD1L, MTHFD2, MTHFD2L, MTHFS, MTIF2, MTIF3, MTO1, MTPAP, MTRES1, MTRF1, MTRF1L, MTRFR, MTX1, MTX2, MTX3, MUL1, MUTYH, MYG1, NADK2, NAGS, NARS2, NAXD, NAXE, NBR1, NDUFA1, NDUFA10, NDUFA11, NDUFA12, NDUFA13, NDUFA2, NDUFA5, NDUFA7, NDUFA8, NDUFA9, NDUFAB1, NDUFAF1, NDUFAF2, NDUFAF3, NDUFAF4, NDUFAF5, NDUFAF6, NDUFAF7, NDUFAF8, NDUFB1, NDUFB10, NDUFB11, NDUFB2, NDUFB3, NDUFB4, NDUFB5, NDUFB6, NDUFB7, NDUFB8, NDUFB9, NDUFC1, NDUFC2, NDUFS2, NDUFS4, NDUFS5, NDUFS6, NDUFS7, NDUFS8, NDUFV1, NDUFV2, NDUFV3, NFS1, NFU1, NGRN, NIF3L1, NIPSNAP1, NIPSNAP2, NIPSNAP3A, NIPSNAP3B, NIT1, NIT2, NLN, NLRX1, NME3, NME4, NME6, NMNAT3, NNT, NOA1, NOCT, NRDC, NSUN2, NSUN3, NSUN4, NT5DC2, NT5DC3, NT5M, NTHL1, NUBPL, NUDT13, NUDT19, NUDT2, NUDT5, NUDT6, NUDT8, NUDT9, OAT, OCIAD1, OCIAD2, OGDH, OGDHL, OGG1, OMA1, OPA1, OPA3, OSBPL1A, OSGEPL1, OTC, OXA1L, OXCT1, OXCT2, OXLD1, OXNAD1, OXR1, OXSM, PABPC5, PAICS, PANK2, PARK7, PARS2, PC, PCBD2, PCCA, PCCB, PDE12, PDE2A, PDF, PDHA1, PDHA2, PDHB, PDHX, PDK1, PDK2, PDK3, PDK4, PDP1, PDP2, PDPR, PDSS1, PDSS2, PET100, PET117, PEX11B, PGAM5, PGS1, PHB1, PHB2, PHYH, PICK1, PIF1, PIGBOS1, PINK1, PISD, PITRM1, PLD6, PLGRKT, PLPBP, PMAIP1, PMPCA, PMPCB, PNKD, PNPLA8, PNPO, PNPT1, POLB, POLDIP2, POLG, POLG2, POLQ, POLRMT, PPA2, PPIF, PPM1K, PPOX, PPTC7, PRDX2, PRDX3, PRDX4, PRDX5, PRDX6, PRELID1, PRELID2, PRELID3A, PRELID3B, PREPL, PRIMPOL, PRKN, PRODH, PRODH2, PRORP, PRSS35, PRXL2A, PTCD1, PTCD2, PTCD3, PTGES2, PTGR3, PTRH1, PTRH2, PUS1, PUSL1, PXMP2, PXMP4, PYCR1, PYCR2, PYURF, QDPR, QRSL1, QTRT1, RAB24, RAB5IF, RARS2, RBFA, RCC1L, RDH14, RECQL4, REXO2, RFK, RHOT1, RHOT2, RIDA, RMDN1, RMDN3, RMND1, RNASEH1, ROMO1, RPIA, RPUSD3, RPUSD4, RSAD1, RTL10, RTN4IP1, SAMM50, SARDH, SCO1, SCO2, SCP2, SDHA, SDHAF1, SDHAF2, SDHAF3, SDHAF4, SDHB, SDHC, SDHD, SDR39U1, SDSL, SELENOO, SEPTIN4, SERAC1, SERHL2, SETD9, SFXN1, SFXN2, SFXN3, SFXN4, SFXN5, SHMT2, SIRT3, SIRT4, SIRT5, SLC25A1, SLC25A10, SLC25A11, SLC25A12, SLC25A13, SLC25A14, SLC25A15, SLC25A16, SLC25A18, SLC25A19, SLC25A20, SLC25A21, SLC25A22, SLC25A23, SLC25A25, SLC25A27, SLC25A28, SLC25A29, SLC25A3, SLC25A30, SLC25A31, SLC25A32, SLC25A33, SLC25A34, SLC25A35, SLC25A36, SLC25A37, SLC25A38, SLC25A39, SLC25A4, SLC25A40, SLC25A41, SLC25A42, SLC25A43, SLC25A44, SLC25A45, SLC25A46, SLC25A47, SLC25A48, SLC25A5, SLC25A51, SLC25A52, SLC25A53, SLC25A6, SLC30A9, SLC8B1, SLIRP, SMIM20, SMIM8, SNAP29, SND1, SOD1, SPATA19, SPATA20, SPG7, SPHK2, SPHKAP, SPIRE1, SPR, SPRYD4, SPTLC2, SQOR, STAR, STARD7, STOM, STOML2, STX17, STYXL1, SUCLA2, SUCLG1, SUCLG2, SUGCT, SUOX, SUPV3L1, SYNJ2BP, TACO1, TAFAZZIN, TARS2, TCAIM, TDRKH, TEFM, TFAM, TFB1M, TFB2M, THEM4, THEM5, THG1L, THNSL1, TIMCC, TIMM10, TIMM10B, TIMM13, TIMM17A, TIMM17B, TIMM21, TIMM23, TIMM29, TIMM44, TIMM50, TIMM8A, TIMM8B, TIMM9, TIMMDC1, TK2, TMEM11, TMEM126A, TMEM126B, TMEM143, TMEM177, TMEM186, TMEM205, TMEM65, TMEM70, TMLHE, TOMM20, TOMM20L, TOMM22, TOMM34, TOMM40, TOMM40L, TOMM5, TOMM6, TOMM7, TOMM70, TOP1MT, TRAP1, TRIAP1, TRIT1, TRMT1, TRMT10C, TRMT2B, TRMT5, TRMT61B, TRMU, TRNT1, TRUB2, TSFM, TSPO, TST, TSTD1, TTC19, TUFM, TWNK, TXN2, TXNRD1, TXNRD2, UCP1, UCP2, UCP3, UNG, UQCC1, UQCC2, UQCC3, UQCC4, UQCR10, UQCR11, UQCRB, UQCRC1, UQCRC2, UQCRFS1, UQCRH, UQCRQ, USP30, VDAC1, VDAC2, VDAC3, VPS13D, VWA8, WARS2, XPNPEP3, YARS2, YBEY, YME1L1, YRDC
